Paper: PMC8774652
Gene lists read by software from the paper's tables and supplementary files (Rummagene). Names were converted to human gene symbols, whatever the organism studied; row order is not kept.

Column: gels-08-00035.nxml--Formulation
Caption: permeation enhancement factor (EF) were calculated from dissolution curves, and they are presented in **Table 3**  Permeability parameters of clindamycin in hydrogel formulationsC1C2G1G2G3G4G5G6G7G8
Genes (7): BAG6 C2 C6orf47 CLIC1 GPANK1 MSH5 PRB3
